Paper: PMC11171678
Source: Rummagene, which extracts columns of genes from supplementary tables. Genes are given as human symbols even where the study used another organism, and not in the table's order.

Column: cells-13-00943.nxml-Table_2-Target_Gene
Genes (10): TBP GATA3 SPP1 NANOG ELF5 IGF1 POU5F1 MYC KLF4 KRT18
